Source: Rummagene, which extracts columns of genes from supplementary tables. Genes are given as human symbols even where the study used another organism, and not in the table's order.

Genes (8): FUT1, NDP, C6, C9, C7, C12orf57, C2, C4A
Column: MD-013-D2MD00281G.nxml--Unnamed_1
Caption: C2-Brev (10) and C16-Brev (17) showed complete ablation of antimicrobial activity (>32 μg mL−1) (**Table 1**)  Antimicrobial activity of brevicidine and laterocidine analogues 9–26Lipid chain lengthE. coli ATCC 25922 MCR-1C7HC2C4C6C8C10C12C14C16C9C8/C9ND

Paper: PMC9749936
